Paper: PMC12325703
Gene lists read by software from the paper's tables and supplementary files (Rummagene). Names were converted to human gene symbols, whatever the organism studied; row order is not kept.

Column: 41598_2025_14469_MOESM1_ESM.xlsx-selected-MAPK1
Genes (19): AGT CAMKK2 CCNE1 CDK2 CFTR EGLN1 EP300 HSP90AA1 HSP90AB1 INS MAPK1 NFKB1 NOS2 NR4A1 PDGFRB PRKCZ SCD SLC2A1 TP53

Column: 41598_2025_14469_MOESM3_ESM.xlsx-ALL_COMPOUNDS-CTSD
Genes (86): AAK1 ADRB1 ALOX12 ANPEP APEX1 BLM C5AR1 CACNA1B CAMKK2 CBX4 CCNE1 CDC25B CDK2 CFTR CHEK1 CLK1 CLK4 CSNK2B CTSD CXCR4 CYP3A4 DHODH DPP7 DPP9 DRD2 DUSP3 EGLN1 ERN1 ESR1 ESR2 FCGRT FFAR4 FPR1 FPR2 GLRA1 GPBAR1 GPR35 GPR55 GRIA2 GRIN1 GUSB HDAC2 HDAC8 HIF1A HPGD HSD17B10 HSP90AA1 HSP90AB1 HTR2C KDM1A KEAP1 KLF5 MAOA MAPK1 MCHR1 METAP2 MIF MINK1 NFE2L2 NFKB1 NOS2 NR1I2 NR3C2 NR4A1 NTRK3 OPRD1 PDE11A PDGFRB PIN1 PRCP PRKCZ PSMB1 PTGER1 QRFPR RORB RPS6KA1 RPS6KA3 SCD SLC2A1 SLC6A5 TDP1 THRA TOP2A TRIM24 TTR XDH

Column: 41598_2025_14469_MOESM3_ESM.xlsx-Duplicate_remove_from_all_targe-CTSD
Genes (85): AAK1 ADRB1 ALOX12 ANPEP APEX1 BLM C5AR1 CACNA1B CAMKK2 CBX4 CCNE1 CDC25B CDK2 CFTR CHEK1 CLK1 CLK4 CSNK2B CXCR4 CYP3A4 DHODH DPP7 DPP9 DRD2 DUSP3 EGLN1 ERN1 ESR1 ESR2 FCGRT FFAR4 FPR1 FPR2 GLRA1 GPBAR1 GPR35 GPR55 GRIA2 GRIN1 GUSB HDAC2 HDAC8 HIF1A HPGD HSD17B10 HSP90AA1 HSP90AB1 HTR2C KDM1A KEAP1 KLF5 MAOA MAPK1 MCHR1 METAP2 MIF MINK1 NFE2L2 NFKB1 NOS2 NR1I2 NR3C2 NR4A1 NTRK3 OPRD1 PDE11A PDGFRB PIN1 PRCP PRKCZ PSMB1 PTGER1 QRFPR RORB RPS6KA1 RPS6KA3 SCD SLC2A1 SLC6A5 TDP1 THRA TOP2A TRIM24 TTR XDH

Column: 41598_2025_14469_MOESM3_ESM.xlsx-Overlapping-CTSD
Genes (83): AAK1 ADRB1 ALOX12 ANPEP APEX1 BLM C5AR1 CACNA1B CAMKK2 CBX4 CCNE1 CDC25B CDK2 CFTR CHEK1 CLK1 CLK4 CSNK2B CTSD CXCR4 CYP3A4 DHODH DPP7 DPP9 DRD2 DUSP3 EGLN1 ERN1 ESR1 ESR2 FCGRT FFAR4 FPR1 FPR2 GLRA1 GPBAR1 GPR55 GRIA2 GRIN1 GUSB HDAC2 HDAC8 HIF1A HPGD HSD17B10 HSP90AA1 HSP90AB1 HTR2C KDM1A KEAP1 KLF5 MAOA MAPK1 MCHR1 METAP2 MIF MINK1 NFE2L2 NFKB1 NOS2 NR1I2 NR3C2 NR4A1 NTRK3 OPRD1 PDE11A PDGFRB PIN1 PRCP PRKCZ PSMB1 PTGER1 RORB RPS6KA1 RPS6KA3 SCD SLC2A1 SLC6A5 TDP1 THRA TOP2A TTR XDH

Column: 41598_2025_14469_MOESM3_ESM.xlsx-duplicate_remove_from_overlappi-CTSD
Genes (82): AAK1 ADRB1 ALOX12 ANPEP APEX1 BLM C5AR1 CACNA1B CAMKK2 CBX4 CCNE1 CDC25B CDK2 CFTR CHEK1 CLK1 CLK4 CSNK2B CXCR4 CYP3A4 DHODH DPP7 DPP9 DRD2 DUSP3 EGLN1 ERN1 ESR1 ESR2 FCGRT FFAR4 FPR1 FPR2 GLRA1 GPBAR1 GPR55 GRIA2 GRIN1 GUSB HDAC2 HDAC8 HIF1A HPGD HSD17B10 HSP90AA1 HSP90AB1 HTR2C KDM1A KEAP1 KLF5 MAOA MAPK1 MCHR1 METAP2 MIF MINK1 NFE2L2 NFKB1 NOS2 NR1I2 NR3C2 NR4A1 NTRK3 OPRD1 PDE11A PDGFRB PIN1 PRCP PRKCZ PSMB1 PTGER1 RORB RPS6KA1 RPS6KA3 SCD SLC2A1 SLC6A5 TDP1 THRA TOP2A TTR XDH
